Paper: PMC6252327
Gene lists read by software from the paper's tables and supplementary files (Rummagene). Names were converted to human gene symbols, whatever the organism studied; row order is not kept.

Column: fneur-09-00947.nxml--Known_or_candidate_gene_s_for_ID_GDD_or_EP_both
Caption: genes whose function is unclear, but correlate with patients' phenotypes. These include duplication at **4**  Six rare likely pathogenic CNVs and their candidate genes informationCENPESZT2ANK3(part)IL1RAPL1DYNC1H1
Genes (5): IL1RAPL1, SZT2, DYNC1H1, ANK3, CENPE
